Gene lists read by software from the paper's tables and supplementary files (Rummagene). Names were converted to human gene symbols, whatever the organism studied; row order is not kept.

Genes (20): KLRD1 CA9 CCL13 TNFRSF4 LAG3 IL15 CD274 CRTAM VEGFA CD8A TNFRSF12A TGFB1 CD83 CXCL11 CD28 ANGPT2 TNFRSF21 NOS3 CXCL10 CXCL9
Column: jitc-13-2-s005.pdf-0-Unnamed_0

Paper: PMC11865721
